Paper: PMC13590772
Gene lists read by software from the paper's tables and supplementary files (Rummagene). Names were converted to human gene symbols, whatever the organism studied; row order is not kept.

Column: Supplementary_file_2.docx-6-ID
Genes (6): BAG6, C6orf47, CLIC1, GPANK1, MSH5, PRB3
